Paper: PMC12410147 (part 1 of 2)
Gene lists read by software from the paper's tables and supplementary files (Rummagene). Names were converted to human gene symbols, whatever the organism studied; row order is not kept.

Column: NIHMS2099518-supplement-1.pdf-11-Unnamed_0
Genes (14): PDPN, P2RY13, MAP4, FAM107B, SLC11A1, ADARB1, ARAP2, ARID5B, FABP5, HIP1, CST3, FNDC3B, PSAT1, P2RY12

Column: NIHMS2099518-supplement-3.xlsx-z-scores_DEGs_DGATi_LPS_vs_LPS-Z-scores_for_genes_differentially_expressed_when_comparing_DGATi_LPS_treatment_to_LPS_alone
Genes (337): PNP, HSD3B7, LIMK2, CCL20, ALDH2, GRM1, ECE1, AIFM2, TREX1, LAMB3, TMEM158, MYADM, SELENOP, GSTM1, MYCL, METRNL, CXCR4, MNMIP1, IL4I1, CST3, P2RY12, FUCA1, OAS2, LPL, TRPV4, P3H2, TMEM132A, SELPLG, TOR3A, RUSC2, IFI6, SPTBN5, IGFBP4, MICAL2, SLC39A8, CD302, NRCAM, CDCP1, GK5, CLEC12A, KCNN4, CD300C, CXCL1, RABGAP1L, DDX60, PSAP, GABRE, PDE1B, CXCL5, PLEK2, ZNF697, SPP1, NAMPT, CYB5R2, MYO1C, RBM38, XBP1, C5AR1, CSF3, BMF, IFIT3, IFIT2, SLC16A10, MS4A4A, ANXA1, ENC1, SFXN2, BCL2A1, ENPP2, FPR2, ADAMDEC1, NETO2, EDN1, PCOLCE2, RIPOR2, MMP12, IGSF3, CNIH3, SLC25A37, ABHD12, MCTP2, KCNMA1, AHRR, ALPK3, ABCC3, CCL8, CD93, PDPN, PLA2G7, DDIT4, CHAC1, XAF1, SLCO4A1, MTMR11, RAC2, ETV1, SLC28A3, PHLDB1, GPR84, CCL4, MBOAT7, CPQ, PARVG, SLC7A1, MACF1, NUPR1, GMPPB, PTK2, EPHX1, TCN1, PSTPIP1, MEI1, MMP8, PTGER2, FOSL2, LRP8, CLEC4E, CLDN7, OBSCN, CYSLTR1, TNFRSF10D, NLRP12, CXCL8, CA12, AXL, IL6, HTRA1, LILRA6, CCR5, PTPN7, UBE2L6, HIP1, ID3, TNFSF10, DNASE2, TRAF3IP2, SH3RF1, ITPRIP, CHPF, CEMIP2, NR1H3, PADI2, TAL1, SP110, OAF, KANK1, LRG1, ABI3, RAB27A, NES, LSP1, CMPK2, TRAF1, AOC1, ECM1, ACAP1, TUBB6, EMP1, ARHGAP45, PHLDA1, DUSP8, MMP10, PDLIM2, STING1, VPS9D1, NKG7, SPRY4, SPTLC2, NCF1, DYSF, FABP7, RASGRP4, IFIT1, CLEC6A, CDH5, GAPT, SIPA1L1, MX1, MX2, MUCL1, KRT18, EPHA2, OAS1, HERC5, FOSL1, ADARB1, ATP13A3, CREB5, AQP9, CADM1, ZBTB17, SIGLEC1, ANXA3, CYP27A1, PCSK6, FASN, DCANP1, RAPGEFL1, TNFRSF10A, RSAD2, LBH, CHI3L2, PTX3, FERMT2, PSAT1, C1orf122, TMEM255A, IER2, TRIM25, OAS3, TGIF1, RHOB, STAT1, OSCAR, CTTN, LILRA2, IRAK2, PTPRE, CFAP161, TXN, MEGF9, MARCO, DHX58, KREMEN1, ADGRE2, PLXNC1, PFKFB3, PTGS2, LILRA5, DYNLT5, DGAT2, HMGN2, CCL7, TRAF4, TNIP3, FGL2, BST2, CH25H, IFI44L, CD300E, IFITM10, PLPPR2, LMO7, PTGES, C1QC, HLA-F, CKAP4, SLC2A5, LGALS3BP, VAV3, SAMD9L, APBB3, CCDC88B, CADM4, MYO7A, MLXIPL, CLEC5A, ADGRG1, ANKRD22, GPC4, CXCL13, S100A12, TLNRD1, DOK2, NLRC4, RAB11FIP4, TENT5A, SEMA6B, KLF9, CD163, DNAAF19, RUNX2, MTF1, CYB561A3, FAM107B, EPSTI1, IFI44, SLC40A1, CDC42EP2, ACSL1, PYGL, LILRB3, NUCB2, ACVRL1, SEMA6D, EDNRA, SLC16A7, IL1B, CLPB, TOX2, TNF, JAG1, CPVL, SLC29A2, GAS6, ANO8, SGMS2, GATM, TREML2, AGO2, PKIB, FPR1, CCL13, G0S2, SOX4, FHOD1, TRIM22, TIFA, CDKN2C, MYH11, ATP10A, TREM1, HLA-DMB, MLLT11, TNNT1, OCIAD2, AGPAT4, CD101, PARVB, ADGRG3, MCEMP1, MYEOV, BCAT1, LGALS12, FJX1, TMEM138, JUN, SRGAP3, MAFF, TMEM86A, ETV5, PDE4D, STX1A, OASL, KCTD15, RAB3D, RASL11A

Column: NIHMS2099518-supplement-3.xlsx-DEG_clusters-Unnamed_1
Genes (216): SLC16A7, CSF3, GMPPB, ETV1, CHI3L2, ENC1, MYADM, MAFF, DUSP8, LBH, MEGF9, ECE1, PTX3, FOSL2, CEMIP2, SGMS2, NAMPT, RIPOR2, PTK2, FOSL1, CKAP4, LILRA2, NES, SLC39A8, DYSF, MTF1, ECM1, CNIH3, FABP7, HIP1, TIFA, ACAP1, MARCO, TNFRSF10D, TREM1, KRT18, LAMB3, GK5, PTGS2, EDN1, RAPGEFL1, CDH5, RUSC2, BCAT1, TRAF1, CH25H, C1orf122, MCEMP1, PLPPR2, CXCL5, RBM38, TCN1, MUCL1, SPTLC2, SPRY4, ETV5, MMP10, AIFM2, CD300E, DNAAF19, PHLDB1, MBOAT7, RAB27A, MCTP2, APBB3, LRP8, JUN, NLRP12, TUBB6, ACSL1, IL1B, CCL7, ATP13A3, ENPP2, NLRC4, CXCL8, KCNN4, MMP8, CD300C, NKG7, TOX2, PNP, MEI1, OBSCN, ZBTB17, CDC42EP2, MACF1, ADARB1, TRAF3IP2, LGALS12, ANKRD22, TNFRSF10A, IRAK2, OCIAD2, FASN, PDLIM2, CD93, ADGRG1, LILRA6, RAC2, AGO2, IGSF3, LIMK2, TREML2, CLEC4E, KCTD15, TRPV4, SLCO4A1, CXCL1, SELPLG, PFKFB3, PDE4D, MTMR11, ADGRE2, CHAC1, FPR1, CYB5R2, OAF, NUCB2, ANXA3, SLC28A3, TMEM132A, IL6, JAG1, EDNRA, CFAP161, CDCP1, DYNLT5, PTPRE, RHOB, ANXA1, DGAT2, CA12, CTTN, PLEK2, SEMA6D, MMP12, PTGES, CLEC5A, CLPB, MS4A4A, IER2, ANO8, STX1A, FHOD1, PKIB, FJX1, MYO1C, CCR5, GPR84, SLC16A10, KREMEN1, SLC25A37, CCL20, PCOLCE2, FPR2, AGPAT4, NRCAM, TNIP3, CHPF, TLNRD1, S100A12, EMP1, TNNT1, KANK1, PDPN, MLLT11, NETO2, XBP1, MYEOV, CCL4, PYGL, EPHA2, DOK2, FERMT2, BCL2A1, CLDN7, ACVRL1, SPP1, ADGRG3, PHLDA1, ZNF697, CD163, KLF9, G0S2, FAM107B, GRM1, DDIT4, METRNL, SPTBN5, MICAL2, TMEM158, ITPRIP, TGIF1, OSCAR, RASL11A, PARVB, SOX4, SIPA1L1, CLEC6A, VAV3, PSTPIP1, RAB3D, TNF, TRAF4, PDE1B, LILRA5, SLC29A2, AQP9, SLC7A1, PCSK6, VPS9D1, C5AR1, CREB5, LILRB3, PSAT1

Column: NIHMS2099518-supplement-3.xlsx-DEG_clusters-Unnamed_2
Genes (89): ALDH2, CXCR4, PLXNC1, SAMD9L, PLA2G7, ID3, TOR3A, CADM4, IFITM10, CPQ, PSAP, TRIM25, IFI44, DCANP1, IFI6, ABI3, ATP10A, GATM, ABHD12, SP110, CDKN2C, CYSLTR1, C1QC, MX2, TNFSF10, AXL, SRGAP3, KCNMA1, CYP27A1, OAS2, AOC1, CD302, XAF1, MNMIP1, TENT5A, P3H2, NUPR1, RABGAP1L, ABCC3, UBE2L6, ADAMDEC1, GAPT, TREX1, GSTM1, CYB561A3, IFI44L, OAS3, STAT1, SH3RF1, IFIT2, TMEM138, EPSTI1, CD101, DHX58, MX1, FGL2, CPVL, TRIM22, FUCA1, SLC40A1, CADM1, LMO7, EPHX1, HERC5, HMGN2, HLA-F, P2RY12, CST3, SIGLEC1, CMPK2, GABRE, AHRR, IFIT3, BMF, DNASE2, BST2, OAS1, MYCL, SELENOP, GAS6, DDX60, HLA-DMB, TMEM86A, TMEM255A, PADI2, LGALS3BP, RSAD2, IFIT1, OASL

Column: NIHMS2099518-supplement-3.xlsx-DEG_clusters-Unnamed_3
Genes (9): IL4I1, TXN, CCL8, CXCL13, NCF1, MYH11, PTGER2, CCL13, NR1H3

Column: NIHMS2099518-supplement-3.xlsx-DEG_clusters-Unnamed_4
Genes (23): STING1, CCDC88B, PTPN7, MLXIPL, PARVG, SEMA6B, LRG1, HSD3B7, ALPK3, LSP1, TAL1, HTRA1, CLEC12A, RUNX2, GPC4, LPL, ARHGAP45, IGFBP4, SLC2A5, RASGRP4, RAB11FIP4, SFXN2, MYO7A

Column: NIHMS2099518-supplement-3.xlsx-DEGs_across_conditions-Differentially_Expressed_Genes_DEGs_across_multiple_conditions
Genes (167): CKAP2L, MYO1G, RRM2, LMNB1, ASGR2, DHCR24, TMEM119, ABLIM3, FCMR, C1S, TM4SF19, UHRF1, GPR183, SCD, FADS2, EBI3, DLGAP5, E2F1, VNN2, ARHGAP20, COL8A2, SAPCD2, GTSE1, MSMO1, SLC12A8, KIF18B, CD244, MYL9, CDCA5, PRR11, INKA1, ASB2, AURKB, TK1, GHRL, OCSTAMP, DHCR7, SPOCD1, SQLE, KIF2C, SLC2A6, LTBP2, NCAPG, MKI67, SIGLEC11, CDC20, GGH, TTK, CXADR, CEP55, HJURP, LDLR, KIFC1, KMO, IL12RB1, TOP2A, NCAPH, FOXM1, CKS1B, PCLAF, SEMA4A, KANK2, LYNX1, HSPB7, MELK, CASK, E2F2, CDK1, CCR6, KIF11, TNFSF15, MVK, FAM111B, STEAP3, CLSPN, HK3, HMMR, CEACAM1, ACAT2, SREBF2, ANLN, ASF1B, TIE1, CYP51A1, APOBEC3B, SNX10, CENPF, COLEC12, PPM1N, GDF15, SPATA6, LIF, CCNA2, MELTF, CLEC17A, ADGRE3, RGS16, CCNB2, RAI14, CCDC170, TACC3, CSPG4, GAS2L1, PKMYT1, KIF20A, CENPE, LIPG, SCIN, ADGRE1, GASK1B, CIT, CDT1, DRAM1, PLTP, ESPL1, KIF23, SEMA4D, ERAP2, S100A1, BUB1B, PRSS36, PIGR, MMAB, TRIM54, GGT1, ARHGEF16, SHCBP1, STARD4, SREBF1, KNL1, FEZ1, CBFA2T3, DSP, PTGIR, KLHL30, KIF14, IQGAP3, MYBL2, UBE2C, HAMP, TROAP, ASPM, TMT1B, SYNDIG1, TPX2, ADGRD1, SPAG5, TCF19, NYNRIN, POLQ, ZNF467, PRC1, CCNF, AURKA, CCL22, ADRA2B, COL18A1, CD28, PHF19, PLK1, TYMS, FADS1, RNASE1, NDC80, KIF4A, INSIG1, FOLR2

Column: NIHMS2099518-supplement-3.xlsx-DEGs_across_conditions-Unnamed_7
Genes (10): PDK4, EGR1, CCL4, DOC2A, HS3ST2, HMOX1, SDS, EGR3, ALDH5A1, CD36

Column: NIHMS2099518-supplement-3.xlsx-DEGs_across_conditions-Unnamed_14
Genes (262): KLF9, IGFBP4, KIF21B, CD300E, CD163, CD300C, CDH5, MYO7A, FPR1, CXCL5, TNF, RGCC, CCDC88B, ANO8, DYSF, MAPK13, IFITM2, IL1B, ANTXR2, CCL7, BCAT1, MUCL1, HOMER3, NRIP3, HPSE, FLNB, BCL2A1, PPP1R16B, ANXA3, HTRA1, KCTD15, LILRA5, VPS9D1, OSCAR, SPTBN5, CD300A, CD226, PNP, IL6, SLC16A10, PDE4D, DLG4, PTK2, NRCAM, SLC39A8, MS4A4A, TMEM158, MTF1, CACNA2D4, MSTO1, CLEC6A, JUN, RAB27A, PCOLCE2, IGSF3, FHOD1, FAM107B, SOX4, PLPPR2, NETO2, SEMA6B, PARVB, FPR2, NECTIN4, SLC25A37, RAC2, AGO2, SPTBN1, METRNL, TGM2, HIP1, ADAM8, PAQR5, SIPA1L1, PTGS2, CA12, APBB3, TDRD9, CLDN7, CSF3, MACF1, ENPP2, RAI1, LTB4R, RHOB, TMEM132A, CHPF, TGIF1, CXCL1, ACSL1, ECE1, G0S2, CDCP1, IER2, TP53I11, CLPB, ATP13A3, PTPRE, MAFF, LBH, DUSP8, C1orf122, PDPN, NUCB2, RUSC2, DNAAF19, ITPRIP, LONRF3, TNIP3, PTGES, PGGHG, SPTLC2, NUAK1, RIPOR2, UPP1, LPL, ZBTB17, PXN, MICAL2, EPHA2, CREB5, FOSL1, LAMB3, CTTN, SPRY4, LSP1, IFNLR1, ETS1, PHLDA1, TRAF3IP2, CKAP4, FOSL2, AIFM2, CEMIP2, PDLIM2, CHAC1, ETV1, CXCL8, SPINT1, TRPV4, XBP1, LRG1, PTX3, NLRP12, EGR1, AMT, MCTP2, DDIT4, KANK1, SLC20A1, FCHO1, MYEOV, AGPAT4, PFKFB3, OCIAD2, MSR1, LILRA6, TNFRSF10D, OBSCN, MEGF9, MYO1C, LENG9, RBM38, DDIT4L, TIFA, ADGRE5, TCN1, PDE1B, MAP1S, EDN1, IPCEF1, TUBB6, PHLDB1, PTPN22, ITGA4, MEI1, TLNRD1, MYADM, ANXA1, SLIT3, SEMA6D, NAMPT, FABP7, S100A12, GRM1, OAF, ZNF697, SPHK1, CLEC4E, FERMT2, MMP8, CDC42EP2, CYB5R2, ARHGAP9, CAVIN1, MICALL1, SH3RF3, SELPLG, RAB3D, ACAP1, ADARB1, VAV3, TOX2, MXRA7, SLC16A7, NAV3, TRAF4, RAPGEFL1, MBOAT7, IRS2, ADGRG1, ALPK3, NEDD9, ENC1, ITGA7, STX1A, CHI3L2, PPP1R3B, PRKCH, PLEK2, NKG7, NLRC4, FJX1, PKIB, PLEKHG2, EDNRA, C5AR2, PCSK6, PYGL, TREML2, THBD, HDAC7, PARVG, SLC7A1, TREM1, GLDN, TNNT1, CCL4, TNFRSF10A, C5AR1, STARD8, PSAT1, P2RX1, IRAK2, CFAP161, KREMEN1, NPC1, RAB11FIP4, DGAT2, TRAF1, MMP10, MTMR11, SGMS2, DOK2, GK5, GMPPB, ARHGAP45, DYNLT5, JAG1, ADGRG3, ANKRD22, NBEAL2

Column: NIHMS2099518-supplement-3.xlsx-DEGs_across_conditions-Unnamed_21
Genes (140): CD163L1, ALDH2, ABI3, HERC6, IFI44, CDKN2C, MYCL, SH3RF1, PADI2, IFIH1, CRIM1, ADGRG5, DCANP1, SRGAP3, SAMD9L, PLA2G7, ABHD12, PSAP, XAF1, IFIT2, GSTM1, CPQ, CMKLR1, ID3, OAS2, PLBD1, IFI44L, SLC9A9, TXN, HERC5, TREX1, LGALS3BP, CGN, CD302, CYP27A1, MNMIP1, SAMD9, LYZ, GIMAP8, ATP10A, CADM1, CXCL13, PDGFRL, TMEM138, LY6E, CXCR4, SELENOP, CCL8, IFIT3, MX2, OAS3, GADD45G, C1QA, CST3, P2RY13, KCNMA1, CLEC4A, IFITM1, CD101, ARPIN-AP3S2, CPVL, UBE2L6, RTL5, FGL2, HLA-F, GABRE, GAS6, TXNDC16, TIFAB, PARP9, TENT5A, DHX58, TMT1A, EPSTI1, NR1H3, TRIM25, PARP14, OASL, PLXNC1, STON2, GPBAR1, MX1, RABGAP1L, SP110, DDX60, EIF2AK2, OAS1, LACC1, TMEM86A, ADAMDEC1, RSAD2, GATM, STAT1, GMPR, RIGI, GAPT, C1QC, TNFSF10, FUCA1, SLC40A1, CD1C, NUPR1, IFIT5, BMF, CYSLTR1, CCL13, PTGER2, C1QB, P3H2, USP18, ABCC3, IRF7, NCF1, HLA-DMB, KCNJ10, B2M, BST2, TMEM255A, DNASE2, AHRR, ISG15, SIGLEC1, AXL, MYBPH, IL4I1, CMPK2, P2RY12, ICOSLG, IFI35, TRIM22, IFIT1, AOC1, IFI6, PDGFC, TOR3A, LMO7, HMGN2, EPHX1, CYB561A3, MYH11

Column: NIHMS2099518-supplement-5.xlsx-z-scores_E4DEG_DGATiLPS_vs_LPS-Z-scores_for_genes_differentially_expressed_when_comparing_DGATi_LPS_treatment_to_LPS_alone
Genes (289): TAGAP, PTGER2, NUCB2, PRSS36, MX1, DYSF, RGS14, RIPOR2, HTR7, OSBPL1A, CD28, ABHD12, LAP3, HSD11B1, ENPP2, FOLR2, PADI2, IFITM10, IL1B, PAPSS2, SLCO4A1, TMEM120A, KCNK6, TMEM140, CXCL8, DDX60L, IFITM3, C5AR1, PARP12, STX1A, P2RY12, IFI44, CXCL1, PDP1, SMIM3, HCAR3, COXFA4L3, PARVB, HTRA1, SPATA6, MPEG1, S1PR1, MMP10, TOX2, TCN1, HMGN2, ETS1, DYNLT5, MMP8, IFIT5, PSTPIP1, TESC, MEGF9, EMP1, MX2, RNASE6, TRPV2, CCL13, CD9, LILRA2, ABCA1, MYADM, TRIM22, ERC2, CCL20, MCOLN2, MMP12, DSC2, UBA7, TMEM255A, ADGRG5, FPR2, VNN2, IFITM1, GIMAP8, FBXO6, LEFTY1, PXN, MAP3K7CL, CYP1B1, IFI6, CHMP5, TOR3A, OAS3, EPOP, LDLRAD3, CD52, BATF2, SORBS3, CEBPD, PTGS2, RAB27A, SPP1, GASK1B, MT1E, ADGRE2, AGO2, FAM111B, MEI1, ESF1, DHX58, RAB3D, ANG, KCNQ3, AMDHD1, LGALS9, CA12, IFIT3, PLD4, TM4SF19, ITGAM, DDX60, USP18, NMI, TAP2, KREMEN1, ATP13A3, PSAP, NT5DC2, ENC1, OASL, ACP3, CR1, SEMA4A, IFIT1, SOCS3, FGL2, SLC16A10, HK3, HERC6, CCR2, SAMD4A, TNFSF10, FGR, ABCG1, ITGA7, TOR1B, ACP2, CYSLTR1, FABP3, MLXIPL, SAA1, MET, CMPK2, ADGRG1, CYB561, UBE2J1, MMP1, MUCL1, SLC16A7, KCNN4, IRF7, SIGLEC1, TMEM138, CCDC167, RIGI, KCNJ15, OAS2, ASGR1, BATF, XAF1, NAMPT, STAT1, G0S2, PSTPIP2, LILRA6, PLSCR1, IFI35, MS4A4A, SLC39A8, SERPING1, ASPH, DTX3L, NR1H3, ZDHHC19, EIF2AK2, TREM1, ANXA1, MTMR11, F13A1, CXCL13, RETN, GRM1, NKG7, SLC29A2, CSTA, ADGRG3, TYMP, SLC28A3, NCF1, IFI27, ISG15, MSR1, RASL11A, EPSTI1, CLSPN, CCL8, ACAP1, PARP9, PTPN7, GMPPB, FJX1, CCL18, MTSS1, KLF6, S100A12, FABP7, GIMAP1-GIMAP5, PLB1, MLLT11, LY6E, CHST13, TREML2, PLAAT3, SLC50A1, GMPR, BIRC7, TMEM171, PCOLCE2, FEZ1, CSF3R, IFIT2, RSAD2, BLZF1, ANXA3, DTL, PFKFB3, CEMIP2, CXCL10, ADAMDEC1, ZNF366, TNFRSF8, CD180, TSHZ3, SLC2A5, AXL, LSP1, PTX3, ALDH1L2, MT2A, SLAMF7, ITIH5, PCDH12, CLMN, SELPLG, NUPR1, ANO8, NR1D2, DIRAS1, MTUS1, SLC25A37, AGRN, VNN1, CES1, ABI3, QTGAL, EEF1B2, CCL5, PYGL, OAS1, LILRA5, HELZ2, OTUD1, NLRP12, LILRB3, MAFF, SECTM1, APOL3, EDNRA, LAMB3, MCEMP1, TAP1, CHI3L2, PKIB, GPBAR1, CDCP1, CYB561A3, CD93, MMP13, PLA2G7, GIMAP5, IFI44L, MARCO, CRIM1, ADAM8, EDN1, GBP1, GK5, PPP1R3B

Column: NIHMS2099518-supplement-5.xlsx-DEG_clusters-Unnamed_1
Genes (147): KCNK6, CR1, ASPH, MLLT11, DSC2, ALDH1L2, EDNRA, TCN1, BATF, PTX3, PDP1, DYNLT5, CXCL8, ATP13A3, SAA1, ACP3, MMP8, CD93, CHST13, SLC29A2, RETN, FEZ1, RASL11A, LILRA5, C5AR1, GK5, VNN1, VNN2, ERC2, FGR, SLC25A37, ASGR1, PSTPIP1, RGS14, ENC1, LEFTY1, MUCL1, ANXA3, TOX2, PKIB, GASK1B, HCAR3, NAMPT, GRM1, IL1B, HSD11B1, SMIM3, MET, RAB27A, SLC28A3, ADGRG3, KCNJ15, MMP10, CDCP1, MARCO, ADAM8, CCR2, TNFRSF8, PCDH12, HK3, SLC50A1, PPP1R3B, GMPPB, EDN1, S100A12, FJX1, CEBPD, ACAP1, SLC16A10, ETS1, PAPSS2, CYP1B1, SELPLG, G0S2, PFKFB3, EMP1, OTUD1, CHI3L2, NLRP12, MAP3K7CL, MCEMP1, KREMEN1, NKG7, LDLRAD3, PTGS2, FPR2, TREM1, LILRB3, MYADM, UBE2J1, CLMN, MEI1, MMP12, SPP1, SLC39A8, SLCO4A1, PCOLCE2, MTSS1, ANXA1, SLC16A7, MEGF9, QTGAL, ITIH5, CCL18, MAFF, ANO8, S1PR1, ADGRE2, MMP13, CCDC167, MTMR11, ZDHHC19, TREML2, CEMIP2, KCNN4, CXCL1, SPATA6, HTR7, NT5DC2, LAMB3, MMP1, FABP7, TMEM120A, CYB561, TRPV2, DYSF, STX1A, LILRA2, SOCS3, CA12, ANG, KLF6, ITGA7, RAB3D, NUCB2, LILRA6, CCL20, RIPOR2, MS4A4A, PARVB, PXN, ADGRG1, ENPP2, TESC, PYGL, AGO2, TSHZ3

Column: NIHMS2099518-supplement-5.xlsx-DEG_clusters-Unnamed_2
Genes (34): ADAMDEC1, HMGN2, DTL, TMEM140, PLA2G7, SORBS3, NR1D2, ZNF366, PADI2, CYSLTR1, PLAAT3, P2RY12, ESF1, ABHD12, ADGRG5, ABI3, FGL2, TMEM255A, CYB561A3, TOR3A, PLD4, PSAP, UBA7, CLSPN, AXL, TMEM138, IFITM10, OSBPL1A, CRIM1, NUPR1, SAMD4A, TAGAP, LGALS9, FAM111B

Column: NIHMS2099518-supplement-5.xlsx-DEG_clusters-Unnamed_3
Genes (82): GIMAP5, PTGER2, TYMP, CXCL10, IFITM3, EIF2AK2, BLZF1, STAT1, CES1, CMPK2, IFITM1, ABCA1, CCL5, MT2A, BATF2, IFI44L, MPEG1, SEMA4A, DDX60, TOR1B, TRIM22, LY6E, TNFSF10, GIMAP8, IFIT2, PLSCR1, TMEM171, RSAD2, ISG15, LAP3, IRF7, NMI, EPSTI1, IFI44, PARP9, IFIT5, COXFA4L3, EPOP, HELZ2, MX1, TAP1, DTX3L, IFI27, OAS1, NCF1, DDX60L, SIGLEC1, GBP1, IFI35, SLAMF7, OASL, MX2, ACP2, SECTM1, DHX58, FBXO6, PARP12, XAF1, GMPR, CHMP5, NR1H3, IFI6, RIGI, MT1E, OAS3, OAS2, USP18, SERPING1, APOL3, IFIT1, MCOLN2, IFIT3, CXCL13, HERC6, TAP2, PSTPIP2, GPBAR1, AGRN, CCL8, ABCG1, GIMAP1-GIMAP5, CCL13

Column: NIHMS2099518-supplement-5.xlsx-DEG_clusters-Unnamed_4
Genes (26): CD9, CD180, BIRC7, PRSS36, SLC2A5, LSP1, RNASE6, TM4SF19, CSF3R, HTRA1, CSTA, MSR1, PTPN7, KCNQ3, ITGAM, MTUS1, DIRAS1, CD28, MLXIPL, AMDHD1, PLB1, FOLR2, FABP3, F13A1, CD52, EEF1B2
